Paper: PMC10009911
Gene lists read by software from the paper's tables and supplementary files (Rummagene). Names were converted to human gene symbols, whatever the organism studied; row order is not kept.

Column: MGG3-11-e2109-s002.xlsx-Table_S11-Table_S10_Summary_of_results_for_all_60_candidate_genes
Caption: All results are summarized in Table **S10**  Table S10  Click here for additional data file
Genes (60): ABCA8, ABHD2, ANK1, ANO8, ATXN7, BSX, CARHSP1, CASP14, CDH1, CFTR, CLPB, COL27A1, CSMD1, DHX40, DRD4, E2F5, EIF3G, EPPK1, FDXR, GALNT12, GLRA3, GNAS, H1-3, IQCC, KIRREL3, LONRF1, LTA4H, MAST4, MCCC1, MCM2, MDN1, MFSD12, NAP1L2, NAV1, NUSAP1, PAXIP1, PIK3R2, PPP2R2B, RBM12B, RBM14, SCRIB, SDC3, SEC14L3, SENP2, SIM2, SMG6, SOX8, SPPL2B, TAAR8, TMC6, TMEM120A, TMTC1, TRMO, TSLIG3B, VCP, XDH, ZNF407, ZNF429, ZNF462, ZNF598
